Paper: PMC5732804
Source: Rummagene, which extracts columns of genes from supplementary tables. Genes are given as human symbols even where the study used another organism, and not in the table's order.

Column: oncotarget-08-104258.nxml--Gene
Caption: used to perform PT-PCR using primers for UBE2T (Hs00311058_CE), CTSZ (Hs00216567_CE), HSPBP1 (Hs00358592_CE), S100A11 (Hs002739**4**)  The sequence of genes specific primers as followedCTSZS100A11MMP1KRT1VEGFA
Genes (6): CSTB, HSPBP1, IGFBP4, RAC1, TIMP2, UBE2T

Column: oncotarget-08-104258.nxml--Gene_1
Genes (5): CTSZ, KRT1, MMP1, S100A11, VEGFA
